Paper: PMC4870309
Gene lists read by software from the paper's tables and supplementary files (Rummagene). Names were converted to human gene symbols, whatever the organism studied; row order is not kept.

Column: v1.xml-Table_2-Unnamed_0
Genes (27): CCND1 CDKN2A DHX37 EGFR EP300 EZH2 FAT1 FBXW7 FGFR1 FGFR2 FGFR3 KEAP1 KRAS MAPK1 MED1 MYC NFE2L2 NOTCH1 NOTCH2 NOTCH3 NRAS PIK3CA PTEN RB1 SOX2 TP53 TP63
